Gene lists read by software from the paper's tables and supplementary files (Rummagene). Names were converted to human gene symbols, whatever the organism studied; row order is not kept.

Genes (5): NFKBIZ, GSG1, ATP4A, SIGLEC11, KLF6
Column: pmed.1000307.s002.xls-Supplemental_Table_2-Table_S2
Caption: six genes demonstrated significantly higher expression in the poor prognostic groups (SIGLEC11, KLF6, NFKBIZ; **Table S2**)  Comparison of individual genes in the six-gene signature between the high- and low-risk groups.(0.03 MB XLS)  Click here for additional data file

Paper: PMC2903589
